Gene lists read by software from the paper's tables and supplementary files (Rummagene). Names were converted to human gene symbols, whatever the organism studied; row order is not kept.

Genes (33): ADAM10, IL1B, IL17RC, TNFSF13B, RRM1, SREBF1, TNFSF13, GSTP1, TNFSF18, IL7R, FTH1, MMP2, GSTO1, PLXNB3, CXCL1, TNFSF4, IL6ST, IL6, PLXNA1, IL33R, RRM2, FTL, G6PD, CXCL12, MMP1, ACACA, SLC40A1, SAT1, CXCL8, SCD, VEGFC, VEGFA, GPX4
Column: 41419_2022_5065_MOESM2_ESM.xlsx-Expression_of_selected_genes-GeneSymbol
Caption: Supplementary table-RNA-seq

Paper: PMC9283415
